Paper: PMC4205225
Source: Rummagene, which extracts columns of genes from supplementary tables. Genes are given as human symbols even where the study used another organism, and not in the table's order.

Column: NIHMS574515-supplement-6.xlsx-Sheet1-Gene_Symbol
Caption: for genes involved in cell movement, cell growth and proliferation and cancer. (fig. 2c, **Table S1**)
Genes (305): AARS1 ABCA1 ABCA12 ABCG2 ADAM19 ADGRE1 ADGRF4 AK2 AKAP12 ALDOC ALG9 ANK1 ANKDD1A ANKRD1 ANPEP ANXA1 ANXA13 ANXA5 APLP1 ARFIP1 ARRDC4 ASNS ATF4 BCAT1 BDNF BLTP3A BMERB1 BMP1 BMPER BORCS8 BST1 C2orf68 C4orf46 C5 CACNA1G CARS1 CBS CCDC184 CCN1 CD70 CDCP1 CDK2 CEACAM1 CENPF CGNL1 CHPF2 CHST11 CKS1B COL5A1 COL5A2 COL6A1 CPNE4 CPT1C CTSS DAAM1 DEPDC1B DGKG DIRAS3 DMRTA1 DNAH5 DNAJC15 DOCK10 DOCK4 DTL DUSP10 EIF4EBP1 EMC10 EMP1 EPHA4 ESAM EYA2 FAM171B FAM177A1 FAM241A FANCD2 FBN1 FGA FGG GBP2 GEMIN5 GFPT2 GLIPR1 GNG2 GNG4 GOLT1A GPNMB GPX3 GRAMD2B GREB1 GREM2 GRK5 HAS3 HMGB2 HPD HPSE IDS IFI27L2 IFIT1 IL32 IRAK2 ISG15 ITGA2 ITGAV ITGB8 JUN KCNE4 KCNH1 KCNN4 KIF15 KIF5C KLF2 KLHL24 KLHL4 KRT20 LAMC1 LAMC2 LAMP2 LAT2 LGALS3BP LHX1 LIFR LIMA1 LIPH LMNB1 LOXL2 LRRC49 LTBP1 LZTFL1 MAGI2 MAN2B2 MAP2 MAP2K6 MBNL1 MCM7 MDFIC MGAM MICAL2 MKRN1 MMP7 MNS1 MOB1A MTHFD2 MTMR6 MYO5B MYOM3 NACAD NAP1L1 NAP1L2 NDRG4 NEIL3 NEK2 NFIA NFIB NIBAN1 NOVA1 NR2E3 NRCAM NTN4 NUPR1 OR51E2 OTUD6B OXTR PADI2 PCK2 PCSK1N PCYOX1L PDE10A PGM2L1 PHGDH PHLDA1 PKIB PLAT PLAUR PLCL2 PLD5 PLEK2 PLIN1 PLOD1 POPDC1 PRC1 PRKCA PROC PSAT1 PTGER4 PTGES PTGS2 PTHLH PTP4A1 PYCARD QKI QPCT QPRT RAB39B RABGAP1L RABL3 RASD1 RCCD1 REEP2 RGL1 RGS20 RILP RMI2 RNF141 RNF144A RPIA RRAS2 S100A3 S100P SCG2 SELENOM SEMA3A SERPINE1 SERPINF1 SERPINI1 SGPL1 SH3BGRL3 SH3BP4 SHC4 SHMT2 SIM2 SKA1 SLC16A1 SLC19A3 SLC1A4 SLC22A4 SLC26A2 SLC26A9 SLC2A1 SLC2A12 SLC2A6 SLC46A1 SLC4A8 SLC7A1 SLC7A6 SLC8A1 SLCO2B1 SLCO3A1 SLFN5 SMAD2 SMC4 SMCO4 SNRPB2 SORL1 SORT1 SPECC1 STC1 STK32B STMN4 STS SUCLG2 SUSD1 SUSD4 SVIL SVIP SYNGR3 SYPL1 SYT1 SYT11 SYT13 SYTL2 TASOR TCEAL3 TESC TFF1 TGFB2 TGM2 THBS1 THY1 TIMP2 TIMP4 TJP2 TLR1 TM2D2 TMCO6 TMEM140 TMEM156 TMEM158 TNC TNFRSF19 TP53I3 TPM1 TPM2 TRIB3 TSN TTPAL TUBA1A TUBE1 TXNIP UBE2E3 UBQLN1 ULBP1 USP40 VAMP8 VGLL3 VIL1 WDR1 WDR41 WLS XPR1 ZFAND3 ZHX1 ZNF275 ZNF365 ZNF559 ZNF569
